Paper: PMC7453232
Gene lists read by software from the paper's tables and supplementary files (Rummagene). Names were converted to human gene symbols, whatever the organism studied; row order is not kept.

Column: 9246868.f1.xls-miRNA-mRNA_pairs-Unnamed_1
Caption: The first table named “miRNA-mRNA pairs” is a supplement to the manuscript. The second table named “GO enrichment analysis” and the third table named “KEGG enrichment analysis” are used  Click here for additional data file
Genes (604): ACACB, ACTR2, ADD3, ADO, AFF4, AIMP1, AKIRIN1, ALCAM, ALG9, AMD1, ANAPC10, ANKFY1, ANKRA2, AREL1, ARF4, ARF6, ARFGEF1, ARHGAP32, ARID2, ARL2BP, ARL5B, ARL6IP5, ARMC10, ARRDC3, ARSJ, ASF1A, ASXL1, ATG5, ATM, ATP2A2, ATP2B1, ATXN7, AVL9, B3GNT5, BACH1, BAHD1, BCAT1, BDP1, BECN1, BMPER, BNIP2, BNIP3L, BRWD1, BTBD1, BTBD3, C1orf21, C3orf18, C5orf22, CAB39, CACNG7, CALM3, CALU, CAPRIN2, CAPZA1, CARHSP1, CARM1, CASP7, CBL, CBX2, CBX3, CBX4, CC2D1B, CCDC121, CCDC169, CCN2, CCND1, CCNE2, CCNK, CCNT2, CCSER2, CD2AP, CD36, CDC37L1, CDC50B, CDC73, CDCA7, CDK19, CEBPB, CELSR3, CEMIP2, CEP350, CFL2, CFTR, CHAC1, CHAF1A, CHAMP1, CHD1, CKAP4, CLEC7A, CNN3, CNNM4, CNOT8, COLEC12, COMMD7, CPM, CPOX, CREBL2, CREBRF, CRIM1, CRK, CRLS1, CRTAP, CRY2, CSF1R, CSNK1G1, CSNK1G2, CTDSPL, CTNNBIP1, CUL3, DAAM2, DAZAP2, DBF4, DCTN4, DDAH1, DDIT4, DDX3X, DDX50, DHX40, DICER1, DLL4, DNAJB1, DNAJC5, DPY19L1, DPYSL2, DTYMK, DYNC1LI2, DYRK1A, EED, EGFR, EIF2S3, EIF4E, EIF5A2, ELAVL1, EMC1, EML4, ENTPD1, EPB41, EPC2, ERI2, ERLIN1, ERMP1, ESR1, ETS1, EXOSC2, F3, FAM135A, FAM199X, FAM3C, FAM91A1, FAR1, FBXL3, FBXO11, FBXO28, FBXO45, FEM1C, FHDC1, FHIP1B, FKBP1A, FMNL2, FNDC4, FOS, FOXG1, FRZB, FSD1L, FUS, FXR1, FYCO1, FYN, FZD6, G3BP2, GABARAPL1, GALNT1, GALNT3, GASK1B, GATA6, GCLC, GFPT2, GGA3, GIGYF1, GJC1, GLCE, GNAI2, GNAS, GNPDA1, GOLGA1, GPM6B, GRB2, GRHL1, GSKIP, GTF2H1, H6PD, HAVCR1, HBEGF, HBP1, HECW2, HELLS, HEPHL1, HIC2, HIF1A, HIVEP2, HMGCS1, HMGN4, HNRNPA3, HOXB5, HSF2, HSP90B1, HYCC2, IDE, IFNAR2, IGF1R, IGF2BP2, IGSF8, IKBIP, IL17RB, IL1A, INO80D, INTS6, IP6K3, IPO5, IRF2, IRF2BP2, IRGQ, IRS1, IRS2, ITGAV, ITK, ITPRIPL2, JAK1, JARID2, JDP2, JMY, JOSD1, KBTBD2, KDM3A, KDM5A, KIAA1210, KIF16B, KIF3B, KIF5B, KLF10, KLF4, KLF6, KLHL28, KMT2E, KPNA1, KPNA6, KRABD4, KRAS, L2HGDH, LCLAT1, LCOR, LCORL, LETM1, LHFPL2, LIMS1, LIN28B, LIN54, LIN7C, LMBR1L, LPCAT1, LRIF1, LRRC59, LRRC8D, LRTOMT, LUC7L2, LYPD3, MAP3K10, MAP3K3, MAP7D1, MAPK1, MAPK8, MAST3, MASTL, MATR3, MDM2, MECP2, MEF2A, MEIS1, MGAT5, MIA3, MIB1, MIDEAS, MIDN, MIER3, MIF4GD, MITF, MKRN3, MOB1B, MORC3, MRPS27, MSN, MTAP, MTDH, MTFR1, MTMR10, MTX3, MUC13, MYBL1, MYBL2, MYO10, MZT1, NAA50, NAMPT, NAPG, NARS1, NCOA3, NDEL1, NDFIP2, NEDD9, NETO2, NFAT5, NKX3-1, NLK, NOD2, NOTCH2, NOVA1, NR1H2, NR3C1, NR6A1, NRBP1, NREP, NUFIP2, NUP153, NXT2, OSBPL11, OSBPL3, OSBPL8, OTUD4, PABPC4, PALD1, PALM2AKAP2, PALS1, PARD6B, PARP1, PAWR, PAX6, PAXBP1, PCDH10, PCDH9, PCGF5, PDCL3, PDE4D, PDIA6, PDLIM5, PER2, PGM3, PHC3, PHF20L1, PHF3, PHOX2B, PHTF2, PICALM, PIK3CD, PIP4K2A, PKIA, PKN2, PKP4, PLCXD1, PLEC, PLEKHO2, PMP22, PNN, PNRC2, POLE4, POLR3E, PPARGC1B, PPIF, PPP1R12A, PPP1R2, PPP2R5E, PPTC7, PRDM1, PRDM15, PRDM6, PRKCD, PRKD3, PRRC2C, PSMD12, PSMD7, PSMD9, PSME3, PTBP3, PTGS2, PTK2, PTP4A1, PTPN12, QSER1, RAB10, RAB11FIP2, RAB11FIP5, RAB22A, RAB5C, RABGAP1, RAC1, RAD23B, RAD51, RAF1, RAP1B, RAPGEF2, RAPH1, RASA1, RB1, RBM25, RBMS3, RCC2, RCN2, RELA, RER1, RESF1, REST, RFX7, RGL1, RHOBTB3, RIC8B, RLF, RNF114, RNF123, RORA, RPAP2, RPL15, RPL30, RPS6KA3, RRAS2, RREB1, RUNX2, RYK, S100PBP, S1PR1, S1PR2, S1PR3, SAR1A, SAR1B, SCD, SCN3B, SDCBP, SDE2, SDHC, SEC24A, SEMA4D, SEPTIN11, SERP1, SERPINE1, SETD3, SETD5, SGK1, SH2B3, SH3PXD2A, SIRT1, SIX1, SIX4, SKI, SLC10A7, SLC11A2, SLC19A2, SLC25A15, SLC25A25, SLC25A37, SLC38A2, SLC38A7, SLC4A7, SLC6A9, SMAD2, SMARCA4, SMARCD1, SNAP29, SNCA, SOCS1, SOCS2, SOCS3, SOX5, SP1, SP4, SPATA2, SPI1, SPIRE1, SPTSSB, SPTY2D1, SRSF7, SSX2IP, STK4, STRIP1, STRN3, STX16, STX7, SWSAP1, SYNJ2BP, SYNM, SYPL1, TAB2, TADA2B, TAF4B, TAF5L, TANGO2, TAOK1, TAPT1, TBC1D10B, TBL1XR1, TBPL1, TCF7, TENT4B, TERF1, TFDP1, TFDP2, TFPI, TGFBI, TIMM8A, TIRAP, TJAP1, TLE4, TLN2, TLR4, TMED10, TMED5, TMEM132B, TMEM43, TMEM69, TMEM97, TMF1, TMPO, TMTC3, TNPO1, TNRC6A, TOMM20, TP53INP1, TPGS2, TPP1, TRAM1, TRIM2, TRIM32, TRIP13, TRMT13, TRPS1, TSHZ3, TSPAN6, TSPYL1, TWF1, TXNDC5, TYRP1, UBE3C, UBL4A, UBN1, UBQLN1, UBQLN4, UBTD2, UBXN2B, USP37, USP45, VCF1, VCPIP1, VDAC2, VEGFA, VEZF1, VMA21, VPS26A, VPS33A, VPS36, WBP1L, WDR44, WEE1, WNK1, WWC1, XPO1, XYLT2, YEATS4, YOD1, ZBTB22, ZBTB34, ZBTB38, ZBTB39, ZBTB4, ZBTB46, ZBTB47, ZC3H4, ZDHHC17, ZDHHC2, ZDHHC20, ZDHHC8, ZFAND5, ZFAND6, ZFP36L1, ZFP36L2, ZIC3, ZMAT3, ZMYND8, ZNF106, ZNF207, ZNF236, ZNF260, ZNF266, ZNF268, ZNF275, ZNF333, ZNF365, ZNF367, ZNF385A, ZNF431, ZNF468, ZNF492, ZNF652, ZNF699, ZNF780B, ZNF98, ZNRF1, ZSWIM6

Column: BMRI2020-9246868.nxml--mRNA
Caption: As shown in Figure 2(c) and **Table 1**  miRNA-mRNA network of overlapping genesIRF2BP2TRPS1KLF6PDE4DCELSR3DDAH1MYBL2PIP4K2AIGF1RASXL1IGSF8POLE4FUSPDCL3
Genes (14): ASXL1, CELSR3, DDAH1, FUS, IGF1R, IGSF8, IRF2BP2, KLF6, MYBL2, PDCL3, PDE4D, PIP4K2A, POLE4, TRPS1
